Gene lists read by software from the paper's tables and supplementary files (Rummagene). Names were converted to human gene symbols, whatever the organism studied; row order is not kept.

Genes (311): A2M, ABLIM3, ADAMTS4, ADGRF1, ADRA2B, AGFG2, ALDH3B1, ALOX5, APLP1, APOD, ARHGAP9, ARHGDIB, ARL14, ASTL, ATP1B1, B3GALT5, BAMBI, BATF, BAX, BCAS1, BCL2, BEND7, BGN, BPIFB1, C3, C5AR1, CAPN13, CAPN8, CCDC80, CCL2, CCL20, CCL28, CCN2, CCNE1, CD74, CD83, CDKN2AIP, CEACAM5, CEACAM6, CEACAM7, CFAP119, CFAP70, CFD, CHI3L1, CLDN6, CLIC6, CNFN, COL6A3, CPEB2, CRABP2, CRACR2B, CRISP3, CRTC2, CRYM, CSF2, CSF3, CSKMT, CSRNP1, CX3CL1, CXCL1, CXCL17, CXCL2, CXCL3, CXCL6, CXCL8, CYB5D1, CYLD, CYP1A1, CYP2A6, CYP2B6, DAND5, DAPK1, DCN, DENND4A, DNAJB1, DNAJB4, DUSP10, DUSP2, DUSP5, DUSP8, EDNRB, EGR1, EGR2, ELF3, ELP5, EPPIN, EPS8, EPS8L3, ERN2, ERP27, FABP3, FBP1, FERMT3, FOLR1, FOS, FOSB, FOXA3, FXYD6, GADD45B, GDPD3, GEM, H1-1, H2AC17, H2AC4, H2BC9, H3C1, H3C12, H3C14, H3C15, H3C2, H4C13, H4C16, H4C3, H4C5, HBA2, HBB, HCST, HDAC9, HES1, HEXIM1, HIPK4, HLA-DMA, HLA-DQA1, HLA-DQA2, HLA-DQB1, HLA-DRA, HLA-DRB1, HLA-DRB5, HOXA2, HOXA3, HOXB2, HOXD13, HSD11B1, HSD17B13, HSPA1A, HSPA1B, HSPA1L, HSPA2, HSPA6, ICAM4, IER2, IER5, IFI27, IL6, ING3, INTS2, IPCEF1, IQCN, ITGAM, JUN, JUNB, KCNK5, KDM6B, KIRREL2, KLF2, KRT4, KRT78, KRTAP3-1, KRTAP5-2, KYNU, LAG3, LCK, LCN2, LGALS4, LGALS9, LGALS9B, LGALS9C, LMCD1, LRRC45, LTF, LUM, LY6G6C, LY6G6D, LY6K, LYVE1, MACC1, MAFB, MAML2, MARCKSL1, MEPCE, MFAP4, MGP, MMP7, MSC, MSS51, MTFR2, MUC1, MUC16, MUC20, NAA38, NANOS3, NEURL1B, NEURL3, NFATC2, NFKBIA, NFKBID, NFKBIZ, NLGN3, NMB, NME7, NR4A1, NR4A2, NR4A3, NR6A1, NUDT17, NUSAP1, OLFM4, OVOL1, PADI1, PADI2, PALM3, PATL2, PEAK1, PGCKA1, PHF1, PIGR, PIK3R3, PIP5K1B, PLAAT3, PLAAT4, PMP22, POLG2, PPP1R10, PPP1R15A, PPP1R1B, PROM1, PRR14, PRRX1, PSCA, PSD, PTGDS, PTGES, PTX3, QRICH2, RAB26, RARA, RARRES1, REL, RELL1, RGS5, RHOB, RHOV, RNF39, S100A7, SAMD12, SCCPDH, SCGB1A1, SCGB3A1, SCUBE2, SELE, SELENBP1, SEMA4A, SERPINA6, SERTAD3, SH3TC2, SKIL, SLC24A1, SLC41A2, SLC44A3, SLC60A1, SNAI1, SOCS1, SOX9, SPARC, SPINT3, SRD5A2, SRPX2, SSH2, ST3GAL4, STX10, TANK, TCN1, TENT5B, TENT5C, TEX14, TFF2, TGFB2, TGIF2, THOC6, TIAM2, TICAM1, TJP3, TK1, TLR1, TMEM107, TMEM88, TNF, TNFAIP2, TNFAIP6, TNFSF15, TRIM31, TRIM46, TRIM69, TSPAN2, TSPYL2, TTC36, UBD, UPK1A, UPK2, VGLL1, VNN2, VSIG2, VSIR, VTCN1, WEE1, WFDC2, WFDC6, ZBTB10, ZC3H4, ZNF34, ZNF385C
Column: NIHMS852463-supplement-Table_S1_Related_to_Fig_3.xlsx-S1A_CD38-lo_gene_signature-ID
Caption: compared to CD38hi luminal cells and greater than 1.5-fold enriched compared to basal cells (**Table S1**)

Paper: PMC5367888
